Paper: PMC7849413 (part 2 of 5)
Source: Rummagene, which extracts columns of genes from supplementary tables. Genes are given as human symbols even where the study used another organism, and not in the table's order.

Column: supp_gr.268516.120_Supplemental_Table_S3.xlsx-Sheet1-Unnamed_11
Caption: Supplemental Material
Genes (1382): STARD3NL, FH, CNTD1, RPSA, SAMD9, TSEN34, SLX1A, SGCA, BFSP2, POMGNT2, CCR7, RPRD1A, EXOG, GOLGA4, RETREG3, NAT8, BET1, MRPL32, CRHR1, FKBP14, DIP2C, PTPRH, PCGF2, OXNAD1, MAPT, SOCS7, KIAA1217, SKAP2, DLX6, EFHB, EPN1, CHMP2A, SP2, ACBD4, TRIM72, FAM171A1, XCR1, OR2L8, CACNG8, NUP42, RNASE4, TMPRSS11D, NOM1, HOXA9, HDAC9, UBTF, CNTNAP2, AFM, CACNG7, GRB10, OR6F1, OR10X1, LRRC72, GIP, RPL23, C1QL1, OR6C68, KIF9, PAQR4, GARIN6, SNRK, OR1N2, RPL13A, HOXA2, XYLB, SPACA4, TLR5, LIN7B, PTH2, NGFR, SEZ6L2, IL11, ATP6V0A1, CTDSPL, NR1D2, ATP2C1, CDC42EP5, TECRL, CDIPT, PRRG2, DLX3, PSMC5, SYT5, OR14A2, RPL27, GJC1, OR13C8, IMMT, ACTR3C, LENG1, SACK1E, SLC22A13, MBOAT7, NRP1, PKMYT1, OR11G2, EPOP, SRCIN1, REG4, OR6X1, TRIL, TOMM7, MIEN1, OR11H4, HOXB8, ZNF804B, SCN11A, ZNF397, OR7C2, SLC25A13, LTB4R, OR2T34, AHR, ZNF628, RUSF1, MYADM, TTLL6, RECK, CD37, PYCARD, SUN3, PNKP, GNGT2, HGSNAT, SMIM19, SBK2, OR4D5, CHMP5, ARL5B, EMC10, ACVR2B, CDCP1, STK31, SDHAF3, RFPL4A, FANCF, SNF8, NR1H2, ZPBP2, FOXI3, CASD1, METTL17, TMEM265, VOPP1, GLRX5, DPP6, CCT7, TUBG1, EMC4, ACLY, RAPGEF5, ERP44, HOXA3, GOSR2, RPL15, WAC, SGF29, OR10T2, MEX3A, OR10J1, NDRG2, SPAG6, ORAI3, C9orf152, TNFRSF12A, GAD2, SEC22C, SHISA7, GTPBP10, ITGB1, HOXA5, AKT1S1, MATCAP2, MRPL3, KANSL1, VPS16, OR2AJ1, CYP51A1, EXOC3, PAGR1, YAE1, ARL5C, GRWD1, DLEC1, CYCS, RIPK3, ZMAT1, OR1A1, OR6C2, PLXDC1, COX6B2, OR7G3, NFATC4, WNT9B, TGM4, GPNMB, EEPD1, KLHL26, OR56B1, MIOS, SH2B1, OR10Z1, CCR9, SPIB, CALCOCO2, CMTM6, BBS9, PRSS27, GLI3, MED25, SGO1, MLH1, OR6M1, MPLKIP, GTPBP4, LPCAT4, GRB7, UGT2A1, AMPH, STT3B, UBE2M, ZP4, SNRPD1, RPA3, HUS1, MMP25, PFAS, ZNF668, OSGEP, BOLA2, BCL7C, G3BP2, PDSS1, TLK2, ZKSCAN1, PRSS21, CEP72, SUPT16H, CDK5RAP3, OR2V2, THAP7, HSD3B7, SPMIP4, KRT13, ATP2A1, CALCR, CXCR6, PRMT1, VWC2, CMTM7, STAC2, SULT1B1, HECW1, OR13C9, FBXL19, PIK3R4, OR2T10, CDC27, TRAK1, ADARB2, CREB5, DNAH11, FZD8, RUNDC1, CORO1A, SATB1, FMNL1, TAC1, SART1, BRSK1, EZH2, VKORC1, PP2D1, BANF1, MALRD1, SBK3, RANGRF, POU6F2, FTSJ3, OR7A17, VSTM2A, EAF1, PFKP, MPP7, C1orf35, GARIN4, EFTUD2, ACBD7, CD8A, KRT24, TUFM, ACP3, OR14A16, ARMC3, GARIN5A, SULT1E1, RCN3, BAX, METTL2A, BCKDK, EFCAB13, MARCHF10, TWIST1, NBEAL2, ASNS, OR6B2, OR14J1, OR56A3, TPPP2, EMP3, HACL1, MTPAP, WDR86, LENG9, ITGA3, MED24, MVP, NUCB1, KIF18B, NBR1, PSME3, IL6, ANKMY2, IRF3, OR1N1, OR4C16, ITGAL, LSM12, PRSS22, INTS10, PLA2G4C, TMEM196, PTGES3L, SLC39A12, ZSWIM9, KRT27, AOC2, NIT1, KRT19, DYNC1LI1, PLEKHA8, RPIA, NMT2, PTF1A, EOMES, RUNDC3B, YPEL3, PRODH2, CDK13, OR12D2, EGFR, UBE2E2, FIGNL1, PRPF31, PHOSPHO1, CHMP3, BTC, MTHFD2L, CNP, MINDY4, UGT2A2, SMYD5, RASIP1, HTR5A, WDR37, METTL6, CX3CR1, TNNI3, OR1L4, ASTE1, SFRP4, C10orf67, OR2A25, AQP1, BCL2L12, GRIN2D, PSMB3, CROT, ELSPBP1, PRR29, TMEM108, POLR1A, TNS4, NR4A3, ZSCAN22, PTCD3, RNF32, NPHP3, ZNF830, TULP2, POMK, OR10A3, OTUD1, KIF15, STEAP2, SKIDA1, OR2A2, TRA2A, ST8SIA6, ZBTB45, LAMTOR2, THNSL1, BLVRA, ARPP21, PRSS53, FZD1, CCDC106, OR2A14, MYH14, DPH3, OR9A2, SLC25A38, ELOB, OR6Y1, ITGA8, TBC1D17, PLOD3, NKTR, HOXB9, RAMP3, RDM1, PC, SH2D4A, REEP1, ITGA2B, ASPHD1, THSD7A, RNF103, TGFBR2, KLF6, U2AF2, SEMA4A, PDK2, ESYT2, OR1S1, NME8, OR2D3, CNOT10, FIZ1, COL6A6, AKAP9, RCVRN, VANGL2, CLDN9, NCSTN, PTH1R, CTNNB1, OR4D6, LMTK3, ATXN7L3, THNSL2, KIF22, FERD3L, CTSF, STARD3, HYCC1, ZNF865, CAMP, C18orf21, EFCAB3, MEIOC, ZCWPW2, PRSS36, SCN4A, KAT8, TAOK2, INO80E, ZNF784, GORASP1, ACAA1, COPA, ZNHIT1, CNTNAP1, TMPRSS11B, PSMA2, OR6T1, GFAP, NFATC2IP, KRT37, PITRM1, NCAPG2, RABEP2, SUSD5, C1QL3, DUSP3, KRT28, DBF4, ULK4, PRKCG, FBXO41, TANC2, SLC25A40, TACO1, YTHDC1, DCAKD, CFAP97D1, LASP1, ARMC5, GHRHR, SPHK2, CCDC127, OR2T29, CCDC126, DBF4B, DCLK3, SRI, OR2T6, APEX1, TAF6L, KRT15, PARD3, AP2A1, HACD1, COASY, LRRC46, CCR1, ODAD4, ABCB1, TMEM86B, KRT14, PARM1, ADAM11, FANCD2OS, IGF2BP1, TMEM245, OR13D1, KCNC3, SMARCE1, RUNDC3A, ADCY1, SEPTIN1, OR7C1, INHBA, CABP5, ZNF652, UBQLN4, UGT2A3, EIF1B, HOXA13, ITGB3, HSD17B14, ALS2CL, OR2T33, ARHGAP27, MEF2D, PIP4K2B, SEC61G, SYNGR4, TGFBR1, LTB4R2, CPVL, ZNF853, OR7G2, OR10A2, KRT12, KAT2A, GPR179, SULT1C4, COL28A1, OR14K1, KRCC1, NFE2L1, NUPR1, GARS1, MYRIP, PRSS33, CMTM8, CLDN15, VIPR2, FYRD1, CUBN, OR10V1, ETV4, FUT1, TBX20, OR10K1, ITGAE, TMEM158, PLEKHA4, OR4A47, RPL28, ZNF385C, OR5H2, KLHDC9, DLX4, NT5C3B, RAB18, KCNJ14, OR4D11, OR6V1, SGCE, FAM171A2, SYT3, ARHGAP23, PSMD11, COA1, XIRP1, ELMO1, WDR48, TMPRSS11F, NUB1, FTL, KRT20, OR10G8, MSL1, TNNT1, PHB1, PYY, TRIM71, TMPRSS11A, SEC61B, MINDY3, OR14C36, OR6C3, BRCA1, NEUROD2, OR1D2, PALS2, TTC21A, ABHD4, ZNF581, OBSCN, GH1, CCK, CCDC13, THRA, OR4K2, POLR1F, CHD8, FAM117A, TMEM106A, HHATL, TMEM238, LANCL2, FKBP10, SDHA, RPP38, DUSP14, LMNA, BCAN, ENKUR, TBC1D5, ISOC2, OR1D5, RBMS3, OR13G1, EPGN, CCR8, OR10H1, CDK12, MYO1D, OR13F1, PRR15, OR4M1, EBF4, IKZF1, B4GALNT2, SCAF1, CREM, CYTH2, C1GALT1, SOST, SAMD14, PTOV1, IGFBP3, ATXN2L, KLHL11, ZBTB47, TRIP13, PPFIA3, KRT23, SSNA1, ACBD5, GRN, EIF1AD, MRPL55, PARP2, CD5L, MAP3K14, SETD2, CLDN6, GUK1, TCAP, C7orf57, BTD, ZNF219, ZNF165, KLHL18, FBRS, DNAJB6, RAPGEFL1, SLC5A2, ZKSCAN4, PRADC1, ITGA9, DLX5, ZNF385D, OSBPL3, PITPNA, CSGALNACT1, SNX11, CDC6, OR10P1, GJD4, KDELR1, LRRC3C, OR1A2, NOD1, GPR141, MEOX2, TAX1BP1, TOPAZ1, MLLT10, NEK11, SRCAP, MRPL10, MRPL45, ITGAM, CCR10, LRRC4B, SOSTDC1, RARA, OR2K2, FRRS1L, PLXDC2, SLC17A7, NMT1, FYCO1, FLT3LG, TMC2, PSMD3, TBKBP1, STAT5B, OXSR1, ASB16, ARHGEF15, KRT9, MSANTD3, MED1, BICDL2, JAZF1, ACKR2, ABHD5, PON1, STAC, ZEB1, MYL11, NKIRAS1, KHNYN, OR2T12, OR10D3, HOXB1, HIRIP3, STAT3, OR10H3, IFI35, THRB, ZNF18, ARL4A, ASB4, RRAS, VWA5A, CA11, MEFV, CDK5R1, DOC2A, PRTFDC1, ZSCAN21, GPD1L, OR11H6, NSF, PRF1, EPDR1, CRHR2, FAM237B, TSPAN13, GALNTL5, SLC9A3, KRT10, FUS, GJD3, HOXA10, YME1L1, HOXA11, DAD1, TTC5, LIMD2, OR2L3, SCART1, KRAS, OR1L1, DHX8, DNAJC7, PPP1R12C, RHEB, PPP1R1B, DNAJC1, CCR2, CDKL2, ABI3, ANG, BORCS6, AGMO, UBP1, UPP1, TMEM106B, PTER, KIF5B, ARHGAP21, HIBADH, GALNT11, ZNF524, OR13J1, DNAAF3, LZTFL1, CLDN12, ZPBP, NPVF, JMJD4, CFAP119, OR2T8, OR2M7, KRIT1, KPNB1, OR6J1, KLF17, SKAP1, ERBB2, ACAD11, OR2L13, AOAH, ZNF398, ZNRF2, ITGAX, OR10AG1, RAMP2, KRT17, RND2, TCAIM, PEX1, CPXM1, SLC4A1, KLHL40, THOC6, AREG, SEPTIN7, OR13A1, IBA57, SPMAP1, EN2, KRT26, HAPLN2, RP9, PLCD3, KCNA7, CRTAP, ENTPD3, TMUB2, CLEC11A, CSRNP1, STEAP1, MAP3K8, NXPH3, PNPO, AARSD1, CDV3, COL6A5, PIH1D1, UBE2Z, BSPH1, CACNB2, KREMEN2, VPS50, TARM1, PLCD1, CDCA7L, KAT2B, MSRB2, SP4, MEOX1, CLXN, SPOP, ZNF274, CASC3, CAVIN1, OR6C4, TOPBP1, AGR3, OR13C5, EVX1, OR56B4, STK17A, TEX10, SETD1A, SLC6A20, VPS41, RHBG, OR2T4, PPP1R17, TBX21, HDAC5, OR11L1, KCNH4, SLC20A2, UMAD1, OR4K14, TSKS, GSDMB, CCDC47, PYDC1, TMEM98, BMPER, PDCD6, PHF14, GALNT1, PDE1C, ALDOA, GLCCI1, ODAD1, PRR14, KCTD13, GJC2, IDI1, FAM133B, BMI1, DCTPP1, CPNE4, H2BC1, CNOT3, OR14I1, CAPN7, TPSG1, OXSM, MOCOS, OR7A5, OR10G6, CACNB1, ORMDL3, OR10A5, SNX10, USO1, SPMIP7, COLQ, EIF1, KAT7, MPP3, COMMD3, NAGLU, GDPD3, TFPI2, PPP1R9B, TMPRSS11E, JCAD, FGF21, CSF3, CD2BP2, FBXL20, NR1D1, WNT9A, NSUN6, SLC25A39, SLC25A44, TMC4, SP8, HERPUD2, RPRML, OR4A5, WIPF3, SEM1, ARL4D, PTPRN2, HROB, RPS9, DNAAF19, SNAP47, CLDND2, MRC1, OR5V1, PAXIP1, PTCHD3, DNAJC13, OR1L6, TPPP, CUL2, SP6, NOSIP, OSBPL10, DPY19L1, TMPPE, NUTM1, ZKSCAN2, CACNG6, SMYD1, CYP8B1, AVL9, INO80C, PRR12, LMBR1, SLC6A16, ZDHHC3, COBL, NKIRAS2, MAZ, OR4D9, COPZ2, HOXA7, SPNS1, NTF4, OR10J5, PGAP3, TTYH1, NHLH1, OR2L5, CCRL2, XRCC2, CTF1, STX1B, CENPC, BCAT2, WNK4, ZNF282, HEXIM2, KIAA1143, CFAP69, EPC1, WNT3A, OR11A1, PIP4K2A, CBX3, HCRT, LRRFIP2, OR6C65, OR5H6, OSBPL7, UBE3C, CDK14, ASIC2, STAM, ZNF580, RAB25, ADCY4, TRDMT1, OR2D2, AGR2, STEAP4, RALA, FABP1, OR1M1, SLC35B1, SLC4A7, OR4E1, MYL4, TRPM4, ATF5, FIS1, ZNF646, LARS2, TMEM150B, NGLY1, ASPDH, HOXB13, TRIM27, NYNRIN, OR4D1, MAMSTR, VAT1, VILL, IQGAP3, HNRNPA2B1, G6PC3, RBM48, ZSCAN9, NXPH1, FAM221A, NEBL, RBM33, GARIN3, MPP2, NDUFA3, PRSS41, POLD1, PRSS8, TNS3, TGFB1I1, GLIPR2, LRRC3B, HNRNPC, ALG2, MAPK3, CWC25, OR13C3, ADCYAP1R1, SNX13, IGFBP4, CLN3, ARHGEF40, OR2T2, EIF3C, CDK6, TBC1D10B, DHDH, SCIN, SCRN2, CD79B, SH3BP5, RTL3, FUT2, PRKAG2, OR10G7, GATAD1, ZSCAN18, RPGRIP1, LARP4B, NAXE, CBX1, MNX1, OR4M2, DCAF7, CCDC43, ITGB8, PDCD6IP, TEAD2, C7orf25, GPR158, OR9A4, OR2M2, FZD2, NOP10, NEK10, MALSU1, SCN10A, EXOSC7, DMBT1, PLEKHM1, CCNY, PDK4, RARB, IKZF3, CLASP2, ZNF444, BECN1, HOXB7, AOC3, OR2M4, ANKIB1, OR1L3, ZNF850, ARF1, TFPT, SMARCD2, ODAD2, ETV1, TRANK1, TPK1, OR10R2, NPSR1, MASTL, ANO10, BGLAP, NPEPPS, ANLN, MLLT6, BAMBI, COX18, APBB1IP, NPY, INVS, OR10A6, RPL18, IGFBP1, PDIA4, METTL3, ALDH16A1, OR13C4, TMEM101, SHANK1, C19orf81, PNP, SVIL, RNF40, EIF2AK3, PFDN2, HOXB5, RFTN1, SNRNP70, NAT14, KRT32, SLC22A14, MRC2, ANKRD28, OR9Q1, OR6C1, KCNH8, DBP, BAG1, OR6C74, PNMT, KLHL7, TOP2A, GADL1, TMEM143, OR13H1, OR2V1, HOXA4, OR2A12, KRT222, RAB5A, ATP5MC1, CMC1, TOX4, DAZL, LRRC36, SLC27A5, FAM187A, ZMYND11, RSU1, PRR15L, VIPR1, ABI1, SULT2B1, CCNB1IP1, DDC, BRD9, ICA1, LRRC37A, GLB1, JUP, PPP4C, PSMC3IP, PPP6R1, SLC39A2, INSIG1, ACTR3B, OR13C2, HOXB2, WIPF2, FBXO47, CRPPA, CUL1, KMT5C, ZSCAN25, RNF113A, SCRN1, SCN5A, CNPY1, ZG16, P3H4, CPT1C, OR7A10, OR10G2, TRIM28, OR4K17, KCNH6, ADAT3, SDR39U1, OR10G4, EPS8L1, QPRT, AZI2, BZW2, RPL19, HEPACAM2, SRRM2, UBE2E1, RNF112, VPS25, CCDC12, OR3A1, OR7G1, CLEC3B, OR7D2, ARHGAP12, HOXA6, OR4D10, KMT2C, OR4Q3, ADAM22, WNT3, TMIE, COL1A2, GPATCH8, HOXB6, NT5C3A, NEUROD6, SLC12A6, LRFN4, FHOD3, MACC1, OR1J1, MLX, ACP4, TLCD3B, LSM5, OR4E2, CXCL8, OR10A7, JOSD2, ITGAD, KRT31, COL1A1, RUVBL2, RFPL4B, HSPBP1, HAP1, TEP1, OR2AE1, MYD88, NTN5, CCR3, LIG1, PPP1R9A, LENG8, PLCL2, PIP4P1, CCR5, OR5K3, NAPSA, LIMD1, KRT25, GASK1A, C19orf85, MYBPC2, G6PC1, CHST14, TBX6, GARIN5B, PIGA, MTURN, PRRT2, METTL16, ANKRD17, EREG, GYS1, MKX, HOXB3, SHH, PHKG2, FUZ, IGF2BP3, MAP3K3, OR2T1, COX6A2, LIM2, DGKB, CCR4, DDX42, TOP2B, DEDD, OR10A4, GGCT, VIM, DYNC2I1, GNG11, MFAP4, RMND5A, UBA6, HOXB4, UBE2S, MYO3A, OR12D3, FKBP9, EPHA5, RPL14, KBTBD2, SACM1L, OR10AD1, STX4, SSC5D, UBA5, HEXIM1, SALL2, MRPL35, OR6A2, DYNC1I1, GSDME, EZH1, MAPK7, PCED1A, STRADA, SUGCT, ITPRID1, HOXA1

Column: supp_gr.268516.120_Supplemental_Table_S15.xlsx-Sheet1-Unnamed_2
Caption: Supplemental Material
Genes (15): GYG2, MED14, ARHGEF9, RAB9A, WWC3, PCDH11X, PLCXD1, NLGN4X, SHROOM2, TRAPPC2, RBM10, HMGB3, THOC2, OFD1, HCCS

Column: supp_gr.268516.120_Supplemental_Table_S15.xlsx-Sheet1-Unnamed_3
Caption: Supplemental Material
Genes (9): ZXDA, OFD1, MID1, PCDH11X, GPM6B, MED14, PRKX, CD99L2, THOC2

Column: supp_gr.268516.120_Supplemental_Table_S14.xlsx-Sheet1-Unnamed_2
Caption: Supplemental Material
Genes (15): CELF4, CXXC1, APBA1, CNTNAP4, LMAN1, LOXHD1, DCC, SKOR2, MYO5B, MEX3C, TCF4, SMAD7, PJA2, RASEF, CARTPT

Column: supp_gr.268516.120_Supplemental_Table_S14.xlsx-Sheet1-Unnamed_3
Caption: Supplemental Material
Genes (5): FER, PIK3C3, MAP1B, TOPORS, PTAR1

Column: supp_gr.268516.120_Supplemental_Table_S5.xlsx-Sheet1-Supplemental_Table_S5_Published_candidate_W_genes_identified_as_ancestral_in_this_study
Caption: Supplemental Material
Genes (24): TRIM28, SDR39U1, HSPBP1, CA4, ASPHD1, UBE2S, HOXA1, TTYH1, ZNF850, SRRM2, SNRK, CAMP, RASIP1, RPL18, SEZ6L2, OR10H3, SLC17A7, LENG8, PRF1, OR10AG1, KAT8, UBE2E1, TOP2B, PPP6R1

Column: supp_gr.268516.120_Supplemental_Table_S22.xlsx-Sheet1-Unnamed_1
Caption: Supplemental Material
Genes (682): NANS, UTF1, CDK7, SLC1A3, FRMPD1, C18orf54, ARL15, F2RL1, C1QTNF3, UNC13B, B4GALT1, SLC45A2, PIGO, GPBP1, CTIF, SHOC1, ZFAND5, ALDOB, HMGCR, NUP155, FRMD3, GLIS3, KATNAL2, AMACR, RIOK2, IL7R, ARHGEF28, TRAPPC13, CER1, MRPL50, NUDT2, IFT74, POLR3G, SEMA4D, MAN2A1, GDA, SLC49A3, DNAJA1, NPR2, TPGS2, PARP8, CCNO, PLK2, ZFR, ABCA1, LOXHD1, PDE8B, CMYA5, TMEM215, KIAA0825, TMEM267, GZMK, SLC25A51, ZCCHC9, CDC42SE2, BRIX1, REEP5, ZDHHC21, ABHD17B, ZNF532, QNG1, CNTLN, HDHD2, FBXO10, GZMA, RHOBTB3, OXCT1, IL11RA, PCSK5, EFNA5, ATP8B1, CD180, NFIB, ZNF366, KIAA1958, FOXB2, DMRT2, HINT2, SRFBP1, NARS1, AGTPBP1, DEPDC1B, FBP1, FST, MAPK4, PRLR, TMEM167A, BNC2, NDUFS4, C7, DYM, KIF24, C9orf40, PIP5K1B, ANXA1, CTXN3, CD72, SIGLEC15, PLPPR1, DOCK8, COMMD10, PJA2, YTHDC2, MINAR2, CAMK4, SNX24, TMEM8B, TMEM232, MPDZ, CWC27, BTF3, LNPEP, CEP78, MLANA, RGP1, HSDL2, CEMIP2, PUM3, KGD4, RASGRF2, THBS4, HMGCS1, PAM, PDZD2, DIRAS2, ARHGEF39, TEK, CDO1, GADD45G, TMEM174, BHMT, SMARCA2, ACER2, ARID3C, PSTPIP2, HABP4, SMC2, DHFR, RIGI, AP3S1, JMY, LYSMD3, ISL1, AGGF1, GFM2, SPTLC1, TMEM38B, MALT1, TRABD2A, MBD1, GBA2, PGGT1B, NOL6, TTC33, FBN2, CPLX4, TLE1, FAM151B, DCAF10, PTPRD, APC, CCNH, FREM3, SEC11C, FER, RNF170, CCDC125, ITGA2, RAD17, RAB27B, ACTL7A, SLC27A6, MYORG, CA9, TESK1, GOLM1, HCN1, RGS7BP, ZNF367, HOMER1, SMC5, NSA2, IQGAP2, ERAP1, ATP8B4, FCHO2, TXNDC2, LVRN, GRHPR, MEGF10, CDKN2B, SLC38A9, PHF24, PTBP3, MTX3, LOX, PLCXD3, ATG10, TBCA, SNX2, TMOD1, SNX30, UGCG, SKP2, MAMDC2, OSTF1, C9, UBAP2, PHAX, RIMOC1, CARNMT1, MTREX, PSIP1, MBD2, LIPG, ELAC1, FAM174A, PSD3, OSMR, SIGMAR1, NUDT12, LMAN1, ZSWIM6, ALDH7A1, AP3B1, PCGF3, ADAMTSL1, MRPS30, MAST4, STOML2, THAP1, DYNAP, SPMIP6, LMNB1, PAIP1, PLAA, MARVELD2, ENTREP1, DTWD2, ACAA2, DNAI1, SLC28A3, CKS2, ERCC6L2, KIAA1328, TRPM3, WDR70, NTRK2, LIX1, C9orf85, SMAD2, MCTP1, SKOR2, RMI1, SMU1, GKAP1, RPP25L, RICTOR, LRRC19, WDR36, DAB2, FAM219A, FOXE1, CAST, GRAMD2B, SUSD1, RAD23B, SH3GL2, DCTN3, SSBP2, NPR3, SYK, MRPL17, XRCC4, CHRNA6, DNAJB5, MAP1B, MUSK, AK6, EGFLAM, TXNL1, ALPK2, PTCD2, PTGR1, CD274, IFNA1, SHB, AK3, SLCO4C1, MAP3K1, PRDM6, SMAD7, ARB2A, CREB3, DNAJC25, CPLX1, KIF2A, ATOSB, POLI, GNG10, LYRM7, SPIN1, FECH, GDNF, SLC30A5, RAX, SMAD4, STMN1, SLC16A7, DMRT1, ENC1, CTSL, SECISBP2, MEF2C, CCDC152, IL31RA, SKIC3, GNAQ, DGKQ, FXN, TLN1, MELK, MTMR12, S1PR3, PRKAA1, MCC, PRRC1, TUSC1, ARK2N, EPB41L4A, ZNF474, SLF1, RASEF, SLC14A1, SPMIP10, RCL1, NIPSNAP3A, IER3IP1, IL6ST, SHC3, ROR2, TBC1D2, STARD4, PCSK1, LURAP1L, PIGG, CHD1, FOXD1, TPPP2, TPM2, SMIM15, KANK1, FBXL17, TNPO1, GCNT4, SPAG8, PGM5, CXXC1, POLK, ERBIN, RIT2, ONECUT2, C18orf32, AQP3, SCAMP1, RBP4, MSH3, EDIL3, RXFP3, ESM1, VCP, NFIL3, UBAP1, FBXO4, VLDLR, VPS13A, ECPAS, TARS1, NEDD4L, PELO, KCMF1, PPIC, UTP15, BRD10, ADAMTS19, HINT1, INIP, MARCHF3, AUH, IPO11, NIPBL, ST8SIA4, RFK, TTC23L, ELP1, ZCCHC7, SAXO1, SYT4, SLC1A1, PRXL2C, CCL19, MLLT3, RNF20, TNFAIP8, SETD9, TAF1C, TUT7, WDR7, CDC14B, GPX8, SREK1IP1, GALT, CCDC171, CETN3, ERMP1, GTF2H2, HAUS1, ANKRD55, ZBTB5, DCC, CKMT2, RGMB, RLN3, RUSC2, CARTPT, UBE2R2, DMRT3, PAX5, CNTFR, FYB1, NAA35, ADAMTS12, SHLD3, CCDC68, F2R, HSD17B4, ISOC1, NAIP, ELOVL7, SKA1, ST8SIA3, APBA1, SELENOP, FAM81B, ERCC8, MBLAC2, GHR, CCL21, C5orf34, POFUT3, PTGER4, C6, RIC1, TRIM36, EMB, MCCC2, MOCS2, CELF4, RPS6, AGXT2, NADK2, GOLPH3, CAPSL, KDM4C, ZNG1A, MRPS27, TRIM23, SERINC5, TAL2, PDE4D, ZBTB35, KCNN2, PIAS2, AOPEP, MTAP, MSMP, HEXB, FBP2, JAK2, PRUNE2, ELAVL2, DENND4C, SPEF2, SLC26A1, GAK, NLN, PRR16, HSD17B3, ZBTB7C, VCAN, FKTN, TYRP1, FREM1, SV2C, EPG5, SGTB, CENPH, LPL, TICAM2, ZFYVE16, RANBP3L, ALDH1A1, LIFR, ADGRV1, GCNT1, CLTA, DHX29, CDC20B, NXNL2, FNTA, HNRNPK, CCDC112, TCF4, SRP19, SLC35D2, NMRK1, CFAP53, GIN1, ZNF462, LHFPL2, PTCH1, ITGA1, NRG1, CHRNB3, CORO2A, CFC1B, ISCA1, TLE4, RPL17, ARK2C, NDUFAF2, FSD1L, HSPB3, HACD4, NREP, ANKRD34B, RPL37, UBQLN1, MOB3B, APH1A, SERF1A, ATP5F1A, CENPK, MEX3C, C9orf72, ENHO, RNF180, PPIP5K2, PLGRKT, XPA, KLF9, SLC46A2, GRIN3A, SEMA6A, SREK1, DDX4, TMED7, DMGDH, GNA14, PIK3C3, CERT1, ARRDC3, CNTNAP4, TRMT10B, ANKDD1B, TMEM161B, RFESD, BDP1, POC5, PDE6B, CRHBP, OTP, MED18, ARSK, KCNV2, IDUA, FOCAD, PALM2AKAP2, ST8SIA5, DMXL1, POLR1E, TRPM6, KLF4, ACOT12, SLC44A1, RAB3C, RNF38, IDNK, GAS1, PIK3R1, PSAT1, CDC37L1, NIM1K, CEP120, DCAF12, TTC39B, TMC1, SNCAIP, ANKRA2, IFNB1, TENT2, LPAR1, TJP2, TMEM171, HTR1A, CPLANE1, RAD1, PGAP4, SLC25A46, FANCG, IFNE, FGF10, GRP, ADAMTS6, RFX3, DIMT1, ATG12, GLDC, ELL2, ACO1, C5orf63, S100Z, GLRX, TOMM5, HOOK3, LMBRD2, SLC24A2, TSTD2, SETBP1, APTX, SPINK4, NCBP1, SLC12A2, PPWD1, DCP2, ATP5ME, PLIN2, CCBE1, FANCC, TMEM252, MIER3, SVEP1, ME2, ANKRD31, SNX18, CHSY3, MYO5B, TRIM14, PTAR1, CAAP1, TMEM175, STARD6, FAM169A, TDRD7, HEMGN, ARL14EPL, ARSB, RORB, AQP7, PLPP1, NNT, RAI14, WDR41, RASA1, HAPLN1, GNE, KIF27, SUB1, DAPK1, UHRF2, COX7C, TOPORS, HAUS6, DNAJC21, SNAPC3, ZNF608, RPS23, MACIR, LINGO2, FEM1C, NR2F1, F2RL2

Column: supp_gr.268516.120_Supplemental_Table_S18.xlsx-Sheet1-Unnamed_1
Caption: Supplemental Material
Genes (1191): OSBPL10, CASC3, EZH2, PAGR1, IGFBP4, EIF1B, PIP4K2A, HACD1, GPR158, BAMBI, DLEC1, GOLGA4, STEAP4, HEXIM1, ETV4, NPHP3, RNF112, RUNDC3B, TRDMT1, LIMD1, DLX5, SACM1L, INTS10, AARSD1, IMMT, MRPL10, CSRNP1, COL28A1, WDR86, ARHGEF40, MEOX1, PHB1, DCTPP1, JMJD4, TTYH1, TNNT1, ZPBP2, CDK5RAP3, COPZ2, IKZF3, NCAPG2, FYRD1, AOAH, ZBTB47, GPD1L, PPP4C, GHRHR, C1GALT1, PTCD3, RDH8, STAT5B, TMEM143, PDK4, PIP4P1, GPNMB, UBA5, CX3CR1, CYCS, MRTFA, PIK3R4, C7orf25, RBFOX1, BTD, PKMYT1, CRK, ARHGAP23, KLHL40, COX6B2, EMC10, RUNDC1, PPP1R17, CHD8, CPVL, FZD1, YTHDC1, PNPO, SBK3, BRCA1, SNF8, NUTM1, ATP2A1, ZSCAN31, NEBL, EXOC3, KCNA7, SEC61G, TTLL6, HSD3B7, SUPT16H, TMPRSS11D, MINDY4, NUCB1, TMPRSS11B, TGFBR2, SPACA4, SNRNP70, TWIST1, PRTFDC1, HGSNAT, FBXO41, ACTR3C, MTHFD2L, LPCAT4, CLASP2, MBOAT7, ASIC2, HTR5A, RUNDC3A, CNTNAP2, ZNF804B, MNX1, PSME3, ARF1, CD8A, SP2, CCDC127, GTPBP10, RECK, EPDR1, PTTG1IP, ZNF883, PRLH, CROT, DPY19L1, LRRC37A, COLQ, PYCARD, MARCHF10, HOXA11, ELMO1, SLC12A3, REG4, SCAF1, TMEM238, CCNB1IP1, TGM4, ASPDH, SKIDA1, CYP51A1, GARIN4, RTL3, CNTNAP1, GDPD3, ACLY, VSTM2A, ACAD11, TBX21, PHF14, KAT2A, ZSCAN16, BBS9, CD37, RPL23, EPHA5, GARIN5B, NOP10, CUBN, PIGA, ITGAD, TRANK1, AKAP9, NEUROD6, TRIM27, CALCR, ENTPD3, CUL1, WNK4, ASPHD1, TMEM245, MALSU1, CFAP97D1, VIPR2, BTC, CREB5, CXCL8, COASY, CCDC7, POLD1, SRRM2, BRD9, LENG1, P3H4, PRADC1, MYADM, RBM33, ITGB3, CUL2, ITGA2B, MPLKIP, KIF15, COL1A1, CENPC, HOXB8, RPA3, PARP2, TMEM86B, PTER, AVL9, ANG, SULT1B1, GARIN3, MUC17, SYT3, GLIPR2, HIRIP3, PHOSPHO1, RBM48, HOXA3, TGFB1I1, ZEB1, VMO1, CCR7, KIF5B, LASP1, NPVF, NAGLU, CFAP69, TBX6, RAMP3, ERBB2, GPR179, PNP, IGF2BP1, C1QL3, CREM, PRF1, CCDC13, FTL, KLHL7, KHNYN, MRPL3, BMPER, HYCC1, CSGALNACT1, RPIA, TTC5, ZDHHC3, SOST, ARHGAP12, ODAD2, CRPPA, SNAP47, SBK2, ARL5C, MIEN1, PPP1R9A, VWA5A, LRRD1, MAP3K8, IKZF1, TPPP, RUSF1, LRRFIP2, LENG9, FUT2, ATP6V0A1, ITGB1, TPK1, CRHR2, SLC6A16, NPEPPS, NEUROD2, KCNH4, SRCIN1, ALS2CL, G6PC3, KIAA1143, EIF1, ARL4D, CASP14, AGR3, CD5L, MYL4, CACNG7, SVIL, CDC6, COA1, STAT3, KLHL18, KCNC3, ITGAM, PSMD3, IGF2BP3, PPFIA3, CD2BP2, TAX1BP1, VPS25, ZNRF2, G6PC1, KCNJ9, SBK1, FYCO1, APBB1IP, MYO1D, OBSCN, TNFRSF12A, GNGT2, SMIM19, ATXN2L, ASNS, CCT7, DNAJC7, NBEAL2, SMARCE1, BMI1, MPP7, RAPGEF5, CCNY, TFPI2, NAT8, TOMM7, HOXA7, FAM221A, PDE1C, FIGNL1, MLLT10, CCK, CDC27, AFM, RASIP1, IZUMO2, SCIN, TBKBP1, TNXB, SOCS3, HOXA10, SCRN2, SATB1, PDSS1, SLIT2, SLC6A20, TBC1D5, MRC1, GLI3, HCFC1R1, KCNH6, CEBPZ, RND2, SP4, CRTAP, SEPTIN7, CDIPT, ZNF444, ELOB, GASK1A, LENG8, COL6A6, ZNF398, GJC1, SAMD14, FAM171A1, HEXIM2, BSPH1, PRSS8, RNF103, INHBA, SCRN1, TSPAN13, ABCB1, C1QL1, CCR4, ODAD4, HERPUD2, FH, HNRNPA2B1, KLF17, MOCOS, TULP2, SLC25A39, HOXB4, PRKCG, MYO3A, TRIL, CDK5R1, GOSR2, RPGRIP1, ICA1, SPAG9, NT5C3B, PITRM1, KAT2B, UBTF, KRIT1, UBE2M, ERP44, REEP1, PLCD3, SNRPD1, AGMO, ADAM11, ANKRD17, EN2, NMT1, ZPBP, GRN, SNX11, ANKIB1, RAB35, THRA, NRP1, ASTE1, RFPL4A, XCR1, CNOT3, TMEM106A, ANLN, JOSD2, CHMP5, RPL15, SYNGR4, TNNI3, CALCOCO2, NYNRIN, ARL4A, RNF32, PRKAG2, PAX6, GATAD1, XIRP1, NSF, EPC1, TNFRSF14, STARD3NL, STT3B, EZH1, ASB4, COL1A2, PSMB3, PDCD6IP, KIF18B, FGF21, CCDC12, KLHL26, NDUFA3, COQ10B, MEOX2, CNPY1, PRR14, ZSCAN18, DBF4, LRRC36, ARHGAP21, ADAM22, TMEM108, ATP5MC1, DYNC1LI1, WNT9B, HOXB6, STX4, SGCA, KLF6, FZD2, TCAP, ZMAT1, C19orf81, NME8, CTDSPL, SP6, CLDN12, DCLK3, NOM1, PNKP, MAPK7, PTH2, HOXB9, RPL13A, AP2A1, TMC4, KMT2C, FKBP10, ZNF646, LRRC3C, SMYD1, SKAP2, TSKS, MAPK3, HIBADH, BAX, PRR15L, TRAK1, INO80C, IBA57, KMT5C, SSC5D, ZG16, SETD2, RFTN1, BCAT2, BORCS6, SLC39A2, SLC25A38, MTURN, NT5C3A, ZNF282, FIZ1, SUSD5, FBXL19, GSDMB, ZNF853, SPAG6, COX18, KAT7, IGFBP1, PIH1D1, SEZ6L2, LRRC46, TMPRSS11A, PRMT1, CDK14, XRCC2, MREG, CCRL2, DGKB, SOCS7, ACBD7, CMTM8, EFCAB13, C9orf152, ACBD4, CEP72, VOPP1, NUP42, RRAS, TLR5, SH3BP5, RPL27, ARMC3, OSBPL3, CLEC11A, TARM1, ACBD5, NPY, PLEKHM1, TTC21A, FTSJ3, IRF3, PPP1R12C, HUS1, VPS16, PAXIP1, MINDY3, OTUD1, CCR2, SLC20A2, ODAD1, MATCAP2, DNAJC1, RBMS3, ZNF628, MUC3B, ACVR2B, ADARB2, NKIRAS2, RETREG3, PTGES3L, MAP3K3, MLH1, RPRML, KIAA1217, GARS1, EIF2AK3, EPN1, INO80E, CSF3, MYH14, DNAAF3, FAM171A2, GJD4, SPMIP7, NTF4, DNAH11, BOLA2, UBE2S, MKX, ALG2, LIN7B, PLXDC1, USO1, UBP1, GRB7, MAP3K14, GSG1, OXSR1, ACP3, EGFR, C7orf57, SEPTIN1, BET1, NFE2L1, PGAP3, UMAD1, TRIM28, CDV3, NMT2, DCAKD, RCN3, THNSL2, TNS4, FRRS1L, DHDH, VWC2, NKIRAS1, TMEM265, KPNB1, UGT2A3, EPGN, TCAIM, SACS, GRB10, CNTD1, UBE2Z, DHX8, PPP1R9B, RARB, NR4A3, ATF5, INSIG1, SOSTDC1, METTL16, ITGAX, SMARCD2, LARP4B, STX1B, STRADA, PTOV1, CLDN6, NUB1, GNG11, THOC6, TOPBP1, CD19, CFAP119, PTPRH, SEM1, CXCR6, TGFBR1, HOXA4, SRI, XYLB, HOXB3, ZMYND11, PLCD1, GIP, CASD1, MLLT6, CDK12, KBTBD2, SCN11A, NOD1, RNASE4, SPNS1, SNX10, ULK4, HACL1, DMBT1, ZSCAN30, RAMP2, SLC39A12, GGCT, AQP1, COX6A2, RP9, UPP1, PARD3, EREG, TSPAN4, BCKDK, TOP2B, OSGEP, MAZ, AGR2, BECN1, GAL, CYTH2, ITGA8, MFAP4, UBE2E1, CMTM7, TLCD3B, NEK11, KASH5, CA11, FBRS, SDHA, HAP1, AHR, JUP, TEP1, NR1D2, SDHAF3, JCAD, SLC17A7, CLXN, GORASP1, TNS3, SLC4A1, STK31, CPNE4, SCART1, ZCWPW2, MAMSTR, C10orf67, PYDC1, NEK10, SH2D4A, GALNT11, RMND5A, ATXN7L3, GPATCH8, ZNF652, C1orf35, POU6F2, DPP6, ABI3, RARA, GAD2, VILL, LARS2, BLOC1S5, DOC2A, FABP1, FUT1, WNT9A, DNAJC13, RSU1, CHST14, ARPP21, DBP, DNAJB6, PTF1A, VIPR1, SULT1E1, PCGF2, AMPH, SGF29, SGCE, CWC25, NXPH1, MRPL35, FMNL1, KAT8, HOXA13, TMEM106B, LRRC3B, DLX6, WNT3, DUSP3, CNOT10, TRPM4, MMP25, NR1H2, SEC22C, CLDN9, DIP2C, SLC9A3, FANCD2OS, UGT2A2, THNSL1, HOXA2, GADL1, CRHR1, GALNT1, MYRIP, KREMEN2, POMGNT2, MPP2, CCR9, TECRL, TMPPE, ZNF830, IL11, SLC5A2, SLC35B1, TANC2, SLC25A13, HROB, LRRC72, MRPL45, BICDL2, CMC1, SNX13, PYY, YAE1, ACTR3B, CPT1C, HOXA9, UBE2E2, PHKG2, EPOP, RAB18, CA4, NTN5, CD79B, ETV1, ACCSL, SUN3, G3BP2, GTPBP4, BZW2, JAZF1, CACNG6, EAF1, RPL14, RPL19, TLK2, CDCA7L, CCR10, SSNA1, VIM, TRIP13, RPP38, KCTD13, THAP7, KCNJ14, PLXDC2, ZNF420, FERD3L, ARHGAP27, TCHH, TRIM69, THRB, PDCD6, FOXI3, VAT1, MYBPC2, TMEM101, PRSS53, CPXM1, SRCAP, INVS, SNRK, GRIN2D, CLDN4, PNMT, DNAAF19, HDAC9, GRWD1, SETD1A, PFKP, MVP, LZTFL1, DLX3, LIMD2, IDI1, EVX1, GSDME, KIF22, DCAF7, ARMC5, FUZ, MLX, FTH1, TFPT, GLCCI1, PRRG2, CCDC43, MYL11, CDK13, HOXA6, GARIN6, DBF4B, EOMES, IL6, CAVIN1, FAM133B, KCNH8, TOPAZ1, SMYD5, CDC42EP5, CDK6, MSRB2, CACNB2, UBA6, COL6A5, POLR1F, TMIE, YPEL3, DDC, FLT3LG, SULT1C4, MASTL, ITGB8, GARIN5A, ZNF668, SP8, CHMP2A, MRPL32, GJD3, SYT5, CYP8B1, FANCF, GYS1, BCL7C, ITGAE, OXNAD1, EFTUD2, PTH1R, SLX1A, SPIB, CCR8, TEX10, PRRT2, HHATL, SHISA7, C18orf21, FBXO47, VPS41, LSM5, ZSWIM9, LMBR1, TOX4, CAPN7, TMPRSS11E, ACKR2, ALDOA, CCDC106, BLVRA, MED24, COL6A3, ISOC2, STEAP2, HECW1, NXPH3, SEC61B, NR1D1, PTPRN2, ACAA1, TPSG1, AOC3, TRA2A, CCDC126, NGFR, ITGAL, KIF9, ZNF397, PAQR4, RDM1, ITGA3, HDAC5, FAM237B, TUBG1, WNT3A, DLX4, CDCP1, ITPRID1, PEX1, SKAP1, DUSP14, CMTM6, UBE3C, MYD88, ANO10, KLHL11, LIG1, FHOD3, RHEB, EXOSC7, METTL6, SACK1E, HSPBP1, CLN3, SPMIP4, ALDH16A1, QPRT, ESYT2, PRR29, PSMD11, ABHD5, EEPD1, METTL2A, KDELR1, CCR5, PRR12, TRIM72, CABP5, UGT2A1, PON1, HOXB1, EMP3, OXSM, NAPSA, SPOP, BFSP2, PRPF31, NPSR1, SCN4A, TMEM196, EXOG, PLEKHA4, CACNB1, PIP4K2B, SDR39U1, CDKL2, WIPF2, CNP, LMTK3, MEIOC, IFI35, PLEKHA8, TAC1, GJC2, ZNF219, C19orf85, SLC27A5, CCR1, BCL2L12, EBF4, NUPR1, NBR1, NDRG2, MACC1, MEFV, SPMAP1, HOXA5, MIOS, PCED1A, PITPNA, SCN5A, ITGA9, TEAD2, SLC22A14, SH2B1, CTF1, MAPT, TBX20, GFAP, TACO1, TMUB2, HOXA1, PSMC3IP, ABI1, HOXB7, EBF3, TSNARE1, DAZL, POLR1A, RPRD1A, DYNC2I1, SHH, EIF3C, EMC4, RNF145, RCVRN, RNF40, PPP6R1, FAM117A, HEPACAM2, TAOK2, STARD3, VPS50, PSMC5, FAM187A, FUS, WDR37, GH1, MALRD1, CBX1, RFPL4B, GUK1, ADCY1, STAM, SLC22A13, CCDC47, ZNF385C, CHN2, LANCL2, ARL5B, ADCYAP1R1, B4GALNT2, SLC4A7, OSBPL7, MPP3, LRRC4B, TSEN34, DDX42, SFRP4, SGO1, STEAP1, SPHK2, RUVBL2, CACNG8, TMEM158, SULT2B1, CCR3, RPSA, HOXB2, TMPRSS11F, RPL28, NAT14, BAG1, RNF113A, PP2D1, STAC, PPP1R1B, TOP2A, TBC1D10B, ABCB5, GLRX5, STAC2, GLB1, TRIM71, LHB, VKORC1, CLEC3B, EFCAB3, ASB16, FZD8, ACP4, KRCC1, KANSL1, RPL18, AKT1S1, ZBTB45, MRC2, SUGCT, NGLY1, METTL17, CBX3, PLCL2, KRAS, NFATC2IP, FBXL20, HSD17B14, TMEM98, SLC12A6, HOXB5, MED25, PRR15, SELENOO, AREG, AZI2, ACE, YME1L1, ENKUR, NOSIP, RALA, MRPL55, HOXB13, EPS8L1, TMC2, IGFBP3, U2AF2, ORMDL3, RPS9, FKBP14, HCRT, CORO1A, MSANTD3, ANKMY2, MED1, COBL, PDIA4, TBC1D17, PSMA2, STK17A, THSD7A, PTCHD3, TPPP2, EFHB, PDK2, SCN10A, GPR141, SHANK1, APEX1, CAMP, MTPAP, TUFM, PARM1, GALNTL5, DPH3, SLC25A40, RAPGEFL1, AOC2, NSUN6, RABEP2, ZNF385D, PRODH2, ST8SIA6, CHMP3, BRSK1, ATP2C1, ORAI3, DYNC1I1, SAMD9, PLA2G4C, ANKRD28, NKTR, WIPF3, FKBP9, POMK, TMEM150B

Column: supp_gr.268516.120_Supplemental_Table_S9.xlsx-Sheet1-Unnamed_1
Caption: Supplemental Material
Genes (320): GPBP1, RMI1, WWC3, RBMX, SELENOP, SNX2, CCBE1, SNRK, ARL15, RPL10, DLX3, CENPK, FUZ, UBA1, PRKAA1, WDR48, NR1D1, PCGF3, APC, ADAMTS12, UBE2R2, ARK2N, KDM5C, KLF6, RASIP1, RBM10, MACIR, MEF2C, TBCA, DDX42, UBAP1, RBM33, EIF2S3, ERCC6L2, SOCS7, FEM1C, GDNF, PHF6, FLT3LG, SHROOM2, SREK1, CMYA5, HMGCR, TOP2B, CDC27, STT3B, PGGT1B, ST8SIA3, TMEM161B, NMT1, ME2, LIFR, C1QTNF3, CAMP, ZNF652, MSL1, LSM12, PLK2, TTYH1, HMGB3, EFNA5, RFK, AQP7, CDC42SE2, HOXA1, TRA2A, EGFLAM, CDC37L1, HAPLN1, SYP, STS, RPP25L, DLX4, RNF38, EZH2, ZFAND5, CPLANE1, GHR, IL6ST, KAT7, PAIP1, YTHDC1, TUT7, SNRNP70, ZFX, RANBP3L, CARNMT1, NTRK2, CTIF, MECP2, FAM171A2, SMAD4, TXNL1, DCAF12, KPNB1, C6, ZMYND11, KIF5B, FBXL20, RAI14, TMSB4X, SNX18, AP3S1, ATOSB, SETBP1, NEDD4L, CTNNB1, CEMIP2, CUL2, OSTF1, NFE2L1, UBE2E1, TMED7, KAT8, TNPO1, PRR12, MXRA5, AP2A1, MTX3, SRRM2, MAP1B, ANKRD31, MEX3C, HINT1, HEXIM1, OFD1, RUSC2, ASPHD1, UBE2M, MAPK4, IGF2BP1, DYM, DAPK1, PPP6R1, AKAP17A, PARP8, ZBED1, PCDH11X, NADK2, UGT2A3, USP9X, CNTNAP1, LENG8, VCP, EIF1AX, SEPTIN7, PDE4D, AMELX, COMMD3, ZNF532, HSPBP1, RORB, SCAF1, CBX1, ARF1, PRF1, HMGCS1, NUDT2, RPS23, RBP4, ISL1, CUL4B, EPC1, TBL1X, ISCA1, NLGN4X, RGMB, SP4, KCMF1, TFE3, RFX3, P2RY8, PTGER4, GNAQ, PABIR2, TCF4, SLC25A39, SMC5, TRAPPC13, SUB1, PRKX, DCAF7, TRPM3, ZRSR2, ARID3C, SDR39U1, NPEPPS, KIF2A, ESM1, DAB2, ATRX, SOX3, HDAC5, KGD4, HOMER1, MIER3, ABHD17B, RPS4X, NFIL3, ARRDC3, SLC25A51, PTCH1, SPOP, TXLNG, UBE2S, ZBTB35, SEZ6L2, WAC, JMY, ZCCHC9, CDK12, ROR2, AQP3, UBTF, ZNF462, RGS7BP, CA4, PIAS2, SP2, HNRNPK, CDK13, FOXD1, SERF1A, MAP3K1, SPIN1, OTUD5, TLK2, HSFX1, MED14, GOLM1, CERT1, ANOS1, BRCA1, DDX3X, TAB3, ZSWIM6, EZH1, PSME3, PCSK5, LASP1, ELOVL7, MRPS27, CKMT2, TSPYL2, JUP, KIF24, DNAJB5, PSMD11, UHRF2, RPL37, RASA1, SLC1A3, DNAJB6, BMI1, SMAD7, PSMA2, GAS1, ZFR, NOL6, MTMR12, COL1A1, TMEM174, PIP4K2B, GORASP1, SGTB, FAM169A, FAM219A, CHD1, LOX, DCTN3, PALM2AKAP2, FST, UBAP2, MAPT, NSF, ERBIN, APBA1, RASEF, UBE2Z, PTF1A, AP1S2, BTF3, ZBTB7C, THOC2, GOLPH3, BCOR, KDM6A, CDC20B, LARP4B, C18orf32, TRIM28, HCFC1, KANSL1, WDR41, ZBTB47, HUWE1, RICTOR, RRAS, FCHO2, RPL18, ARK2C, STAT5B, UBQLN1, IER3IP1, BCKDK, ATP5F1A, SMAD2, NIPBL, ZBTB5, TOP2A, LIPG, RARA, ZNF367, RUNDC3A, RPL17, PSMD3, MOCS2, SLC17A7, SCAMP1, ITGA3
